Gene lists read by software from the paper's tables and supplementary files (Rummagene). Names were converted to human gene symbols, whatever the organism studied; row order is not kept.

Genes (26): FBXO9 LMAN2L CENPN HOXB5 MYO10 PRUNE1 MARF1 PPIP5K2 BPGM SETD5 PPIL1 TTLL4 TSR2 MBTPS1 EFR3A AZI2 USP16 SNX13 EEIG2 RCN2 NBPF1 UPF2 MTIF2 CDCA8 MAPK4 RASL11A
Column: or-42-01-0115.nxml--Primer
Caption: with those in the control group were primarily associated with five KEGG pathways (P<0.01; **Table IV**)  Differentially expressed genes involved in signal transduction (24 h vs. control group)MDM2GADD45ACDKN1ACDK6CREBBPCDK7ZNF84CDC25AORC5CDC20B3GALT6FAM20BCDKN2CTTKCCNA2CCNB2RBL2TFDP2CDK1MCM3CCNE2STAG2MCM6FZR1CDC25CIER3PMAIP1RRM2BSESN1SERPINE1BAXRRM2SERPINB5BIDGTSE1PPM1DTNFRSF10BSESN2THBS1UBE4BPLOD1ZMAT3TNFAIP3TCF19EDN1RELAMAP3K8JAG1PTGS2BIRC2IL6ATF4UBIAD1PIK3CBTNFRSF1AMAP2K6CCL2PIK3R3PIK3R2ATF6BTRAF3IRS2IGF1RCRTC2PRKAB1SIRT1PFKFB2HMGCRSCDPPP2R5AFASNACACAPPARGPPP2R1BIL18TRAF6ERBB2IPHSP90AA1

Genes (20): LMAN2L TSR2 MBTPS1 AZI2 TTLL4 MTIF2 SETD5 USP16 FBXO9 MAPK4 CDCA8 RCN2 UPF2 NBPF1 CENPN SNX13 PPIL1 PPIP5K2 BPGM PRUNE1
Column: or-42-01-0115.nxml--Genes

Genes (78): RRM2 TFDP2 ATF4 IGF1R CCL2 ZNF84 MAP3K8 GADD45A SERPINB5 PIK3CB CCNA2 CRTC2 HMGCR TRAF6 CDKN1A PTGS2 CDK1 IER3 CDC25A TNFAIP3 TCF19 ZMAT3 PPP2R5A SCD PIK3R3 FASN PFKFB2 CREBBP EDN1 BID ATF6B MCM3 PLOD1 CCNE2 TRAF3 PRKAB1 MAP2K6 RELA GTSE1 THBS1 CCNB2 CDK6 B3GALT6 PMAIP1 RBL2 PPP2R1B HSP90AA1 TNFRSF10B ACACA SESN2 JAG1 FZR1 FAM20B MDM2 PIK3R2 SIRT1 ORC5 ERBIN SERPINE1 CDC20 RRM2B MCM6 TTK PPM1D UBE4B CDC25C IRS2 STAG2 PPARG CDKN2C BAX UBIAD1 IL18 BIRC2 SESN1 CDK7 IL6 TNFRSF1A
Column: or-42-01-0115.nxml--Gene_symbol

Paper: PMC6549072
